Paper: PMC5840202
Gene lists read by software from the paper's tables and supplementary files (Rummagene). Names were converted to human gene symbols, whatever the organism studied; row order is not kept.

Column: table_2.xlsx-Sheet1-Protein_Symbol_Control
Caption: Click here for additional data file
Genes (1577): STK33, PAX5, NAB1, ARHGDIA, ULK2, MUTYH, DUSP12, HIPK4, ZSCAN18, CAMK2A, RET, NAE1, TP73, CCT3, SEC14L2, CTBP2, CIDEB, CSAG1, THRB, MX2, RHOT2, NUCB1, NR1D2, HNRNPA2B1, GNA15, C1D, SPDEF, ATF1, EEF1G, NPY5R, EFHD2, MAP2K1, CTNNBL1, PYCR1, FMNL2, ZNF3, CA9, MAPK10, ILK, CYLD, FTSJ3, TENT5D, PRKAR1A, DDB1, CDC20, AMOTL2, TFE3, HES6, STK32A, IL37, DLX3, SSX4, PIWIL2, HNF1B, KATNB1, SOCS2, SUFU, HOXC8, STK4, EPAS1, IPMK, HSF1, SPATA25, COX6B2, CASP9, CSK, ZNF256, ZNF165, GNG3, KAT7, RRAGC, MAGEB2, LY6K, MLPH, ZNF174, TP63, MYBL2, ALOX15B, PDGFRL, RPL34, TUBA4A, CABYR, RIPK1, GAS7, NTPCR, FLT1, NMRAL1, PTPN20, ESRRG, LEMD1, DYRK2, SPIC, ATF3, MASTL, HMGN5, MAST1, RPS6KB1, CPM, AK9, ZKSCAN3, RHOB, AFP, ARX, RPS6KA4, IFITM1, ZNF37A, RHOXF2, STARD7, TEAD2, LCP1, ELF4, CCDC183, KCMF1, RBM6, BIRC3, AP2M1, PPIC, ARNT, ADSL, RPS27A, GAPDH, TBCB, PALS1, EEF1D, MTERF1, DYRK4, LDB2, SH2B1, BANK1, PPP3R1, PELO, MOB3A, RPS6KA2, AICDA, BMPR1B, RPL10, GPHN, H1-2, GSTT1, SSX3, CEACAM1, MED21, HIPK1, MLKL, POMK, LATS1, FGF1, KIF9, TP53RK, SRSF5, AIFM3, PLAGL2, HSPB8, CDKN2A, MMP24, CNN1, IMPDH1, PTPN1, ETV7, CERT1, POTEH, MAX, RARA, DDB2, MAPK6, CT47A1, KLK3, ULK4, DGKA, ZNF444, PSMB8, ELF2, CASS4, GSK3B, CEP55, IL1RN, CIDEC, GRB2, CPXCR1, EPPIN, BTF3, EPHA2, BCKDK, CTCFL, GATAD2A, MIA2, ADCK1, CKS1B, ALOX15, EXT1, GATA1, STMN1, TDP2, PIDD1, RO60, BIRC7, AURKB, PAGE1, PIR, IRAK4, COX6C, NDRG2, SOX15, DNM1L, DKK1, NUF2, LTV1, DUSP10, NR1I2, TFCP2L1, PRKAA1, DNAJA1, IHO1, TWF1, BMPR2, VGLL1, CKB, USH1C, LNX1, DPF2, STAM, NAP1L3, SRM, ACVR2A, MAGEC3, CCNH, PAX3, UTP14A, TRAIP, SLA2, TCEA2, PIN1, MED4, ITGB6, BUB1B, DDX5, FEN1, CDK20, ZNF593, CD5L, NEK3, ASB1, PBX1, PDCD5, RXRB, RCAN1, TBK1, RUNX1T1, CNRIP1, HSPD1, SCFD1, FKBP5, TWF2, PSMD4, ITK, PFKFB3, NRBF2, RIPK3, HUS1, KXD1, ELK1, IKZF1, STK3, ATP5F1B, DDX53, TXN2, NSF, RIDA, MARK3, FOSL1, TK1, RTF2, PCK2, MAEL, SGO1, TNFAIP6, USF1, PLD2, IP6K2, MAP4K5, CASP4, CCNA1, MAPK13, WWOX, PDIK1L, RPLP1, TERT, STAP1, SSX7, RPL31, SPMAP2, ACTA1, GADD45G, MKNK1, GRK3, KLF7, GMPS, TAOK3, NR2E1, MPP3, ITPKB, GPAT2, GDF15, TRIP11, TLK1, LIMK2, STK24, ETNK2, PTPA, TSC22D1, PHF7, MIF, PRPS2, PCLAF, ANXA11, INPP5B, FAIM, GNG11, RAB38, PRKACA, CBFB, TOLLIP, CAMKK1, NFIB, CTTN, CASP10, CCDC110, FAM133A, RPS6KB2, SPA17, HDAC3, STK10, CDO1, CALR3, DUSP4, BLK, GTF2F2, CDKN1A, LIPI, NXF2, RFX3, GPA33, AIF1, PCBP2, AK1, TTBK2, PSME3, CHIC2, PRKCI, ACP3, LCK, BAG4, THRA, GALK1, FRK, SOX2, PAGE5, CARD8, NRBP2, ERCC5, PLEKHA5, ACRBP, PHF5A, DLX1, NHLH1, S100P, AK7, ETV6, TCL1A, SKAP1, ALPK1, NFKBIA, ACTL7B, KLF4, PPARD, TLK2, RBM46, CALM3, FOSL2, NR3C1, CFAP410, CDK2, IKBKB, PFKP, KLHL12, SART3, LZTR1, MATN3, IGF2BP3, FOXA3, GRB7, PHKG1, VCL, PDCD2L, SERPINF2, MRPL45, DAPK1, TARDBP, DMRTC2, CKMT2, LYPD6B, ROPN1, S100A9, CITED1, POU5F1, PPP1R14A, RPS7, MRTO4, ZBTB7B, RPL27A, ZNF346, L3MBTL2, PKMYT1, STUB1, ISG20, DNTT, CT55, CCR5, CROT, KRT4, CCNI, PSG11, EIF4A3, GTF2E2, CTSD, PRKACG, CARD9, VEGFD, SAGE1, NPM1, GATD3, CDK4, HORMAD1, SDHB, COQ8B, RBMS1, DPPA2, ZNF449, TSSK3, EIF4A2, OIP5, SPO11, ACTR2, ACSL6, CNOT9, ZNF136, JUNB, LDHC, GTF2H2C_2, KLF12, YEATS4, HLX, IFIT1, MARK4, FOXN2, TGIF2, NRIP1, PDXK, PSME2, MAP2K3, CA4, CHN1, BAG3, SCAND1, DUSP18, RPL37A, CSNK1G2, BRAF, CKM, LIN28A, SPACA3, GK2, RAD21, RPA2, SSNA1, CRYAB, SCGB1D2, E2F6, CBLL2, PDGFB, ESR2, CST4, CAMK1G, CCND1, STRADA, MSC, RRAS, IST1, STK26, MAGEA4, ZMYM2, USP10, NRIP3, EIF4EBP1, CBLC, CDK11B, SH3GL1, PFN2, PTGER3, RORC, LIMS1, GNAI3, IMP3, WDR45B, DGUOK, NAP1L4, DMAP1, MARK2, FAP, KRT15, ZNF41, SUPT4H1, ADD1, GIPC1, COPG2, PITX2, THUMPD1, PIK3R1, KRT14, HRH2, NME5, GLS2, MAPK1, OVOL1, RAC1, DEK, CUL4A, ABCF1, MAGEC2, ZFP36L1, PDK1, BMPR1A, ZMAT2, ZNF169, CASP1, NUP50, TBX6, SHPK, CASP7, FTH1, CFL1, BLZF1, RPS6KA5, CCDC33, BMX, MAP3K2, IRF5, CLK1, APP, CEACAM7, TPBG, BPI, AKAP4, IGF2BP1, IP6K1, CCN6, GNGT2, PABPC1, HK2, RHOH, PRM1, APOBEC3G, NR4A2, PPP2R2B, TYR, PIP, RUFY1, ZNF354A, PTPN6, S100A6, HRH1, PPP4C, BCR, SMAD5, ZSCAN16, MSH2, MAPK3, GPC3, PLK4, ZNF496, PSIP1, STK11, NME8, TSG101, CXCR6, HSPA1A, RPL28, YWHAG, OLIG3, CDK17, HIF1A, FZD1, CREB1, PPP2R2C, AIFM2, DBNL, BATF, IKZF3, MED16, HPCAL1, XAGE2, ARAF, MACROH2A1, TULP2, AIFM1, CAMK2G, AIM2, FOS, PKNOX1, DKKL1, FGFR2, PRDX6, NDUFAB1, SPAG4, PDGFRB, FUS, MAPK14, ZNF277, PIAS2, RPL13A, GPX1, BASP1, TSSK2, EXOSC4, P4HB, CSNK1G1, NKX2-5, CDKN2D, TNK2, SPANXN2, SLA, SMAD2, HSPB9, HCLS1, ME2, TIMP3, LGALS1, PCGF2, USF2, IL21R, MMP14, ARHGDIB, MLLT3, PLK2, PITRM1, TFDP1, INA, FAM50B, NLRP2, IDI1, DUSP6, NAGK, CDKN2C, REG3A, HOXB6, RABEP1, SUB1, IGSF11, MYCBPAP, PTPN22, BRDT, CDK10, UHMK1, RAD23B, CLK3, TWIST2, SP2, RAD23A, EXT2, PTP4A2, SERPINE2, PRKCB, GGPS1, AURKA, PSMA6, POLR2I, PIK3C3, ZBTB25, SQSTM1, ATG7, PIM1, NLRP4, G6PD, NFIA, CASP6, TRIM32, SUCLA2, ANXA2, GRK6, NR2E3, KLF10, PMVK, CALM2, FANCC, PNPT1, FOXS1, RPS15A, DNM2, LSM1, VHL, ARIH2, KRT8, SGK3, MAPKAPK3, SERPINB5, BIRC5, ZNF331, BRD2, BPIFA1, FKBP1B, BUB1, IL24, PACSIN3, AGR2, GNG4, COTL1, SYCP1, MAP2K5, PDK2, HDAC1, HTATIP2, MYCL, PIP4K2C, LASP1, SET, CYCS, CMPK1, PPP3CC, NR0B2, NFX1, PRC1, ODF4, NFE2L2, SUMO2, RBM28, PAK5, TACC1, AKAP3, HSPA5, PIM2, ZNF384, RBM7, AAK1, BMP7, GNB1, TKT, NEDD9, AK3, ILRUN, GRM3, TIRAP, PSME1, EPCAM, LGALS7, MRPS26, DRD2, PDCL3, RCC2, METTL3, BRD3, PRCC, ZHX2, PHLDA2, SRPX2, RNF7, CAMK2D, SSX2, DDX43, AMT, MPZL2, MYC, UBE2V1, DDR1, FADD, GTF2A2, ZSCAN31, MCM5, BIRC2, STK32B, EWSR1, MAGEB3, MLH1, ZNF45, MAZ, STAT5A, GMEB2, RPL11, RAD51B, GET3, TCEAL1, TBL1X, ADAM29, UBP1, ID1, LY96, IL13RA2, TPM1, PRELID1, ETV4, GTF2F1, VRK3, MUSK, SPARCL1, MAGEB1, YWHAE, UBA1, ARMC3, BOLA3, C1orf216, PRKD2, SSBP4, C6, PYGO2, PPP2R5C, NFE2, SMN2, MCMBP, SGK2, ENTR1, SUPT20H, CERS2, MRPS30, STK16, PSMB10, NLK, LTA4H, PRM2, MYCN, JUP, UCHL3, SPANXN1, TUBGCP3, CSNK2A2, PEBP1, NFYA, MSLN, SMAD9, BID, FASTKD1, ZSCAN26, SOD2, PRKAG3, GNAZ, STYXL1, HTR1D, ARL1, HIF3A, CCM2, MAGEB4, MAGEB5, TFDP2, CDK9, YTHDF2, PDK4, CNOT2, MRPL55, ELOVL4, TMEFF1, ANXA1, INHBA, NELFE, RRAS2, DYNC1LI2, TBC1D5, ZNF19, TRMT10C, ZSCAN21, NDRG1, SRP19, DCT, MECP2, FKBP3, RALBP1, TTF2, ZNF70, RGS5, OSBPL9, FBXO9, STAT4, IFI35, PPP2CB, BTG1, FH, MAP1S, MAP2K6, PSMD9, MORC1, PTTG1IP, PTGDR, IL1B, GFAP, ETS2, CDK5R1, GAGE2C, PHF1, SH3BGRL3, RPS2, BAD, CDK3, LMO2, STYX, MEIS2, PTP4A3, MEF2C, PPP2R5A, TYRP1, RB1, NEK7, RAD51, CDC25C, MAPK11, ABT1, MLF1, APEX1, TEK, STKLD1, FOLH1, INPP1, POLR1H, TYRO3, IRAK1, PSCA, UBE2Q1, PRAME, NME4, POU2AF1, MED24, HOXB7, NEK11, HRAS, CSRNP1, TFEB, NUDT2, MYOZ2, ZBTB32, TEX14, ODC1, LMNA, RARB, CHST4, JADE1, PCBD1, CCNA2, NEUROD1, NAP1L1, GRAP2, ACAT2, PSMB9, WWTR1, HTR2B, RAF1, SSX5, FAF1, STAT3, ERBB2, SPAG9, MYD88, GPATCH2, LRRFIP2, EHMT2, PTEN, XIAP, TPTE, PTPN2, SIVA1, SOD1, ZKSCAN4, NME7, ACTL8, CIMAP1A, SFN, TRAF5, RAD51D, PHIP, MEF2A, CAMK2B, S100A7, LY86, PASD1, RFK, MTCP1, TACSTD2, S100A8, FSCN1, TGIF1, RIOK2, EPHA10, TBX5, REXO4, MAPK7, CCND2, CXCR2, HAGHL, DCAF12, MAP3K14, MITF, TRAF4, ACTB, TDRD1, ENO2, DTYMK, SORD, RPL22, TSPY3, RAC2, TSGA10, CDK18, PQBP1, EEF1A1, BRSK1, PSMB3, P3H4, A1BG, DUSP14, CSAG2, AARS1, CPA4, BRD8, RPL5, CD276, CTNNA2, SH3GLB1, PPID, DSTYK, ZNF276, PANK3, CHEK2, GP2, SNCA, HPRT1, ADAM2, ZBTB16, ACVR1, RHOA, MAP3K6, SGK1, TPI1, GNAO1, CTNNB1, PRKRA, HNRNPUL1, VIM, RPS6KA6, TDRD3, BCL10, GTF2B, TEAD3, KIT, VDR, API5, DVL2, SEMG1, AHSG, CXCR4, MAGEC1, HAGH, NR1H2, TAF9, ABL2, EPS15, GRB10, GMEB1, NXF2B, RPS6KA1, DEDD, SSB, MKNK2, TAF6L, FTHL17, HOXA9, CT45A1, NR4A1, PTPN11, TCF12, ELF1, LYN, LAD1, SPANXN4, SCP2, ARRB1, FASTK, MLLT6, MED17, DDIT3, ELF5, TXNRD1, ATIC, FIP1L1, MYF6, CCT5, ZKSCAN1, ERCC3, OXSR1, FGF13, PC, HMG20B, ITPK1, STK38L, EHF, RNGTT, ELL3, CTAGE1, BACH1, BUD31, HMGB2, RPL18A, TUBB, NR6A1, PDCD6, FYN, PAX8, ZAP70, CNOT8, GUK1, CAPG, AKT1, ELOA, CDC25A, CAB39L, DMRTB1, SDCCAG8, MALL, CRX, FAS, SYCE1, PAK2, VAX2, MAP3K13, SH2D1A, CDK19, CTAG2, CAMK4, DNAJA2, TPM4, HCFC2, SP1, HSBP1, FGFR1, MAP2K7, SIAH1, DNMT3L, BCL2A1, TFEC, IDO1, CLK2, IL18, PRKACB, GNAI2, ODF1, POTEE, MDM2, NR2C2, ZC4H2, NRF1, PTK6, HSFY1, JAK3, BCL2L14, MPP1, NFYB, KAT2A, MMP2, CARHSP1, HEXIM1, PAK6, HEYL, SBDS, DNAJB1, STK38, CALML4, CEACAM8, NF2, STAU1, STK32C, VPS72, GAGE1, HSPE1, HAND1, IFT54, CAMK1, HSP90AA1, CISH, FN3K, PDGFRA, IMPA1, CSNK1D, TRIB3, IFT38, TADA2A, AKT2, PPP1R2C, HOXC10, PPARG, MATK, CCNB1IP1, CDK5, PPP3CA, NRAS, MLX, TAF5L, LYL1, TADA3, MAK, HOOK1, PPP4R1, SPIB, DCBLD2, IL36RN, PHLDA1, ILF2, NOL4, KRAS, IL13RA1, PXN, TRAF2, PXK, BDNF, MAGEB6, MAGEA10, GK, YARS1, OGG1, ITGBL1, NME6, TNFAIP8, AFF4, BRSK2, CBFA2T3, RPL7A, FATE1, TCF21, DAPK2, UBA3, RNF6, SOX10, DDX55, BOP1, SOCS3, AK2, ERG, ATG12, CUL5, ZNHIT3, PRPF4, GNB3, SCYL3, TLX2, CAMKK2, DMPK, ALX1, ZSCAN9, IL1A, FMR1NB, CCNB1, TAGLN, IRF4, SMAD4, C4BPA, OAS2, NFIL3, CDK7, PPP2R1B, ZNF282, DYRK3, ELK3, MLANA, SLCO6A1, MAP4K3, TBC1D2, NFATC4, MAPK12, HOXB13, LHFPL6, TP53, SSX1, ID2, CEBPG, WT1, NCK1, MLLT11, PRKD3, COMMD3, TOM1, RBKS, ZNF207, MTMR2, CXXC1, ZNF394, AXIN1, PRDX1, COQ8A, GAS2, CSNK2A1, RAN, CHEK1, CD96, ATF2, HSP90AB1, EIF4E, DCLK1, LEF1, RING1, RPS6KA3, SPEG, MAP3K7, MAL, TAF7L, RERG, DR1, TEX101, NUBP2, PHB2, GNG2, STK25, NDUFV3, PRKCH, UBE2I, APPL1, TFDP3, ELMOD3, PAGE2B, PAK4, CWC27, GRK5, GATA3, PSG1, PRSS50, ECI2, IGF2, PTPN4, SCMH1, NR2C1, STK17B, LAMTOR3, NUAK2, GTF2H1, ING4, XBP1, LDHA, PBX3, HDAC4, FES, AMD1, TFG, ACVR1C, LGMN, RAP1GDS1, SMARCD1, CDKN2B, TFAP4, TRIM37, GEM, HOXA1, MAP4, GLRX3, SPARC, SS18L1, CTSE, RAG1, EZH2, LDB1, PMEL, TNIP1, MEOX2, EGR2, C1orf174, FANCG, MYNN, CYP1B1, RPL10A, RIPK2, TDRKH, RPL18, SOCS5, WDR46, PTRH1, RPL15, NCOA4, EEF1A2, DLX4, PTP4A1, EPHB4, PKLR, RPS6KL1, SP110, HBG1, PRL, TSSK1B, ELMOD1, TSPY2, CTAG1A, EZR, CRISP2, MYOG, SNX6, LDHB, ANKRD45, ZNF202, PDK3, TRAF6, SYK, CASP3, RBPJ, MYCBP, GOT1, CDH19, MMP11, PLK1, ZMAT3, KLF6, FLCN, MEIS3, OTOA, MED30, GCLC, H4C9, PRDM4, TYMS, NICN1, SIK2, LUZP4, MX1, AREG, TSSK6, DFFA, TRIB2, SDHC, ARHGDIG, TMEM108, UCKL1, RABL6, ZNF398, RPL32, MAPKAPK5, TSPY1, UQCRC1, SECISBP2, UXT, TFRC, ASCL1, TNFRSF11B, TPM3, PKM, PRKAA2, SPATA19, PPM1A, ALDOA, AR, PFKFB4, CHI3L1, MNAT1, SPART, PPP2R1A, TSC22D4, SMARCE1, HINFP, CREB5, CDK16, ATF5, PDE4A, SRPK1, SCEL, SLC25A6, SAV1, CALR, TCF4, ABI1, BTG3, TMEFF2, FOXR2, CBX5, NCOA5, IKBKE, TRAF1, EFS, ZKSCAN5, PIP4K2B, PIP5K1B, CSTB, MSN, TGFBR2, PRKX, VEGFB, DXO, PHF11, CRADD, PRKCZ, ZMYND11, COPS6, STAM2, RNASEL, RNF40, CDK8, MTO1, PHTF1, PLAC1, PKDCC, NDE1, CDC42, EXOSC10, RAPGEF4, PATZ1, RUVBL1, PYGB, TBPL1, COPB2, SRPK2, TTK, CDK14, ZNF274, TFCP2, EAPP, RPL30, STAT1, APCS, PDPK1, SSX4B, RPL17, WAS, DCDC2, DUSP11, AKT3, PPP1CB, XYLB, TFPT, EXOSC8, HOPX, RNF38, MAP3K20, POU2F2, MAFG, ASPSCR1, ERCC2, ENO1, BTRC, DCLK2, PHKG2, SGSM3, XAGE1B, GTPBP1, VPS4A, CAGE1, PRSS54, STIP1, ATXN3, CAMKV, ZNF35, MNDA, PAPSS2, RIOK3, NEUROD4, IFIT5, VPS54, SOCS6, SIX1, CA1, ATF4, FOXI1, GRK2, KRT19, HOMER2, ANKRD13A, KCNIP3, MED22, STRADB, ODF2, VPS45, ZSCAN12, MAPK9, IFI16, PMF1, FLI1, CALU, ABCF3, ZMYND8, EEF2K, VAV1
